Source: Rummagene, which extracts columns of genes from supplementary tables. Genes are given as human symbols even where the study used another organism, and not in the table's order.

Genes (51): VCAM1, BCL2, TNFSF10, TAP1, CYBB, IFNG, CEACAM1, SLPI, ERAP2, CASP7, IFNA1, IFNA13, RIGI, FASLG, IL27, IFNB1, CXCL10, IL10, CDK1, POLH, CDKN1A, E2F1, HLA-A, TRIM22, CD40, DST, IL12A, SOCS1, CCNB1, TP53, NCF2, FOXP3, CDK4, PIGR, PSMB9, EIF2AK2, TAP2, PSMB10, CDK2, MYB, TAPBP, CIITA, HLA-G, IL12B, SOCS2, CCL5, OGN, IFIT3, CCNE1, MMP9, IRF2
Column: Table1.docx-0-Target

Paper: PMC11194705
